Paper: PMC7535053 (part 1 of 2)
Source: Rummagene, which extracts columns of genes from supplementary tables. Genes are given as human symbols even where the study used another organism, and not in the table's order.

Column: pntd.0008586.s004.xlsx-PCA-S7_Fig-Protein
Caption: S7 Fig in S1 File and **S3**  PCA S7 Fig.Protein contribution values to the Principal component analysis (PCA) plot of Active, Inactive and Control samples based on the protein intensity detected in all analysed fractions (S7 Fig reported in S1 File).(XLSX)  Click here for additional data file
Genes (270): ICAM1, SELENOP, PTPRJ, CD14, MRS2, OR6J1, LIMS1, ADD1, PECAM1, ITIH1, KNG1, RPS4X, NBAS, SAA1, KCNN3, TFRC, STX11, RP2, COPA, LPA, MBL2, BCO2, ITIH3, VDAC2, PRDX6, CPN2, ANXA4, ANXA1, CAB39, VDAC1, MYO1C, BCAP29, MFGE8, ITIH2, RGS4, TNFAIP6, PRSS3, SRC, CASP8, LBP, OLA1, BCAM, UQCRC2, DCTD, KPNB1, STOM, PCCA, TPP2, ADH1B, TBXAS1, ADCY1, MASP1, ICAM2, CLIC1, APOD, ILK, CAND1, GP1BA, SRRM4, CD226, APMAP, PON1, AZGP1, ACE, GNA13, TKT, MESP2, RAC2, ITIH4, AMBP, STX7, RAB10, TPM4, TMOD1, UBA1, PLEK, QSOX1, PRG4, PPIA, ORM1, GCFC2, SPP2, OIT3, XPNPEP1, CD82, HHIP, GCC2, ARPC2, MACF1, RAP2B, AP2B1, SERPINF2, VWF, EHD1, PRDX2, ACTB, CD44, GSTP1, RAB14, NCKAP1, LDHB, THRB, TWF2, FOLH1, RHCE, HBD, HSPA9, FCN2, DMD, ETFA, STK24, SPTA1, AQP1, CETP, FN1, EEF2, PDIA6, C4BPA, HELZ2, MTMR1, CLRN3, ARF3, VNN1, ACTN3, CAPZB, MGLL, RIBC2, RSU1, SLC25A6, TRPM3, AHSG, TCF20, APOE, RAB8A, PGK1, TRAP1, ANXA3, PSD, EPS8, CCT6A, PROS1, MYCT1, AFF4, CD36, ALDOA, APOA4, TGFB1, OR8U9, GNAI3, TLN1, NLRP8, EPB41, PIN4, ACTN1, HNRNPU, DDX5, RAB35, ACTC1, MYH9, FBLN1, SVEP1, CNN1, ANO6, DIDO1, PIGR, CD9, GNAI2, FLOT1, RPN1, GP5, APOH, HRG, SLC26A3, PAX2, UBA7, FCN3, FERMT3, KLKB1, GGH, FLNA, ECE1, EEF1A1, ERVMER34-1, GSTO1, DPP4, GP1BB, ANXA11, MFN2, LYN, GNAQ, PRPS2, PANK2, SERPINA10, ANXA5, PARVB, PSPC1, TSC2, ANXA2, PHB2, NSF, ITLN1, LCN2, HSPA5, CD5L, CNDP1, ISCU, PTPRC, F11R, DSG1, CALR, CD34, SERPINF1, NCOA3, CBX8, ACLY, LAMP1, BLVRB, CAP1, GNAZ, GREM1, HNRNPK, FAS, A1BG, LDHA, ANK1, UBC, DNM1L, SLC44A2, ANXA7, SHBG, PZP, FLOT2, EPB42, TTYH3, LUM, MUC13, DNM2, PHB1, GANAB, CHMP6, CYP21A2, RAB7A, CCL4, PIP, IDH3A, INF2, APOA1, RASA3, BLMH, PLTP, PTPRB, PDE1B, COTL1, MMRN1, IPO7, CD38, APOA5, ANXA6, DCD, BEX5, DDOST, APOF, APOL1, APOC4, CDC42, RRAS, MYO1G, LRP1, APOB, MASP2

Column: pntd.0008586.s004.xlsx-PCA-S7_Fig-Gene_ID
Genes (401): FOLH1, AP2B1, HSPA5, ORM1, PSMA2, NIBAN2, NBEAL2, BSG, INF2, LRG1, PAX2, LBP, PRSS3, CLRN3, SERPINF2, RIBC2, STX11, ADD1, PHB2, CAB39, QSOX1, SERPINB6, ACTB, BCAM, VDAC1, GYPA, CCT2, CD82, DCD, VNN1, DDX5, TSPAN9, TKT, DNASE1L1, MACF1, STK24, CCT8, OIT3, PZP, RASA3, MESP2, CETP, MASP1, ITGAL, FERMT3, CD14, CLU, MAPRE1, SERPINA10, GSTP1, GPRC5C, TNC, LYN, HLA-DRB1, SAA1, BEX5, CAPZB, GP5, HSP90B1, PTPRJ, EEF1A1, HBD, ANXA5, OR6J1, ATP5F1C, COPA, PRG4, SELENOP, ITIH4, AGT, MUC13, RPLP0, HP, BLVRB, APOA1, RAB8A, APMAP, ANK1, LY6G6F, ADAM10, PDIA6, SERPINF1, CCT5, ITGA6, ATP6V0D1, AHSG, DSG1, CASP14, CAND1, BLMH, MFN2, HSPA1B, RAB35, PDE1B, DDOST, MASP2, PRKAR1A, GGH, TUBAL3, ITGAM, MMRN1, VWF, VDAC2, XPNPEP1, EPB42, TFRC, RPS4X, AFF4, CPN2, SERPIND1, ITGA2, PLEK, ADCY1, CLTC, EPB41L3, KLKB1, TRPM3, APOD, ANXA11, SRRM4, RDX, IDH3A, CD9, APOA4, CD44, AZGP1, ACTN3, HSP90AB1, ANPEP, GP1BB, FLOT1, CAPN1, GNAI2, NLRP8, PPIA, SLC1A5, TBXAS1, HLA-DRA, PSD, HLA-A, PTPRC, MYCT1, GPI, HSPA8, PAICS, CAP1, APOH, ACTR3, BAIAP2, XPNPEP2, UBA1, NCOA3, LRP1, PNP, ICAM2, HSPD1, RAC2, MFGE8, TLN1, SLC25A5, ETFA, PRKACA, DSP, LUM, HHIP, SRC, DMTN, CP, DMD, NAPA, STEAP3, ITIH3, LDHA, AQP1, C16orf54, PIGR, ANO6, RAB10, ACTC1, CA1, TSPAN33, SLC3A2, KPNB1, A2M, GNB2, UQCRC2, ITIH2, CNDP1, TSC2, LRRC59, FBLN1, ITLN1, SLC44A2, IPO7, NSF, SVEP1, HSPA9, GAPDH, LAMP1, TTYH3, MAPRE2, GNAS, RAB7A, AMBP, CA2, PLXNB2, CALR, GSN, SLC25A6, APOB, RGS4, TMOD1, SLC7A1, ACTR1A, TWF2, HNRNPK, GCC2, ADH1B, APOC4, ORM2, A1BG, SHBG, RRAS, PRDX6, PON1, APOF, LTF, STXBP3, DIAPH1, LRPPRC, OR8U9, MDH2, ANGPTL6, PSPC1, TPM4, CPN1, ALAD, RP2, FASN, ANXA7, ACE, TUBB4B, ARPC2, CD34, APOA5, THRB, RASGRP2, PGK1, RAB14, LDHB, KCNN3, C4BPA, CAVIN2, PRPS2, PROS1, CNP, MYO1G, MYO1C, SPTA1, PTPRB, PIP, STX7, TUBA1A, TRAP1, AFM, GNAI3, GNAQ, SERPINC1, ALDOA, CFL1, ANXA3, B2M, IGFALS, PRKACB, RPN1, ATP1A1, F11R, MBL2, FN1, TPP2, HNRNPU, EPB41, HLA-B, ENPEP, LPA, EPS8, DCTD, ENO1, GCFC2, DPP4, NBAS, FCN2, CCT7, STOM, LIMS1, DNM1L, PHB1, ANXA1, MGLL, CD5L, ACLY, COLEC10, PECAM1, RHCE, HPX, MYH9, CANX, EZR, PRDX2, OLA1, CDC42, CNN1, GP1BA, ILK, CLIC1, PLTP, FLOT2, MYL12A, NT5E, HELZ2, BCO2, TNFAIP6, GNB1, RAB27B, SERPINB1, FCN3, CAPZA2, TGFB1, ACTN1, CBX8, ITGA4, GGTLC2, ATP1B3, EHD1, YWHAZ, ICAM1, CCT6A, SLC4A1, GANAB, MTMR1, FTL, PANK2, CYFIP1, NOTCH4, UBA7, RAP2B, DNM2, BCAP29, IDH2, EEF2, CHMP6, HRG, ARF3, GREM1, KNG1, ISCU, UBE2L3, ANXA6, SDCBP, SNAP23, LCN2, CAPZA1, FLNA, ECE1, ITGAV, CORO1C, ACTBL2, SLC2A1, TUBB, ANXA4, GSTO1, CAT, APOL1, ANXA2, GNAZ, CD226, SPP2, ATP5F1A, COLEC11, GDI2, RSU1, PKM, PLS3, CASP8, PARVB, TCF20, HPR, UBC, ATP5F1B, DIDO1, CCT4, ITIH1, ZNF200, GNA13, CD36, APOE, CD38, PCCA, CYB5R3, MPP1, COTL1

Column: pntd.0008586.s002.xlsx-MS-Unnamed_3
Caption: (S1 and S2 Fig in S1 File, and **S1 Table**)  Table protocol setup.Quantitative proteomic profiles of plasma microvesicles (MV) and exosomes (EXO) from healthy samples analysed to setup the exosome preparation protocol.(XLSX)  Click here for additional data file
Genes (234): CD34, ITIH4, SERPINA1, PEBP1, PLTP, DDAH2, MYL6, SPAG1, APOB, GCFC2, PRG4, SERPINF2, RBM44, RAB7A, APOM, RAP1A, FLOT1, FLNA, TPM4, LCN2, MYO1C, ZYX, ANXA4, WDR1, ANXA11, CNN2, RAB6B, PRDX6, AHSG, LDHA, RHOA, RALB, ABI1, BLMH, APOA5, G6PD, AP2B1, AQP1, KPNB1, XPNPEP1, GNAZ, GSTP1, CD109, GP5, TFRC, EHD1, HBB, SRC, GNAI2, CRKL, PON1, UBC, GSTO1, PPIA, ALDOC, RAB5C, TGFB1, BLVRB, PIGR, DBNL, LDHB, MMRN1, GP1BA, SERPINA3, CPN2, APOA1, HRG, APOE, PGK1, FMNL1, CYP21A2, ICAM1, CD5L, CD8A, ITIH2, GNA13, FERMT3, LIMS1, APOL1, HPRT1, AZGP1, SLC26A3, GNAQ, LPA, PARK7, PROS1, DSG1, SLC25A6, LYN, CAPZB, RAC2, PECAM1, STAM, EHD4, FN1, SERPINF1, HSPA5, BCAM, GP1BB, ARPC4, MBL2, MGLL, CLIC4, CLIC1, CD36, STK24, KIF2A, STX7, ANXA3, RP2, ACTC1, CSK, ARF6, RALA, RHOB, GMPR, LBP, VWF, ACTB, ANXA5, UBA7, PDE1B, ARPC2, CAP1, RASA3, CD82, FYN, PTPA, ANXA7, PRDX2, IDH3A, AMBP, DPP4, SCN2A, STAT3, MASP2, MMP9, MFGE8, RAB10, PCBP1, PGAM1, APOH, CD3E, RAP1B, CSRP1, ITIH1, ESAM, CD81, TGM3, CD9, VASP, SLC44A1, HSPA8, SELENOP, SKAP2, RAB2A, ACLY, TKT, STOM, BIN2, HBD, ECE1, RHCE, KNG1, THRB, RAB8B, ILK, GPX1, HSPB1, WBP2, ANXA2, SLC44A2, PARVB, ICAM2, KLKB1, NCKAP1, RRAS, EHD3, TWF2, RAB1B, CAVIN2, A1BG, SPTA1, PTPRJ, RAB8A, ACTN4, WASF2, UBE2N, STX11, PPP1CA, GP9, ANK1, JAM3, COTL1, RAB1A, CETP, ANXA1, TLN1, ORM1, ALDOA, UBA1, ERVMER34-1, FBLN1, ARF3, ACTN1, RAB5B, RAB14, KPRP, ANXA6, CDC42, PIP, F11R, MYCT1, PLEK, MYO1G, ARPC3, APOA4, RAP2B, RAC1, CD226, CAND1, FLOT2, GNAI3, FCN3, CAB39, MESP2, MYH9, RSU1, FYB1, CLIC5, MRS2, EEF1A1, PTPRC, F13A1

Column: pntd.0008586.s002.xlsx-MS-Unnamed_44
Genes (165): SUSD1, FMO5, AP1M1, LCN1, SERPINF2, BROX, PRG4, RAB6A, DMAC2L, APOL1, ANXA5, OLA1, AIDA, CCT6A, TPM1, ANXA1, CD14, RSU1, RAB14, CD2AP, GATD1, F13A1, RAB7A, RFTN1, FOLH1, ITIH3, DSC3, PIGR, PARVB, MYLK, AQP1, CPNE1, ATP6V0A1, CCN6, GRHPR, HDAC1, CETP, EHD1, PLEC, TFRC, DIDO1, GGT1, PIP, TANK, RAB35, GP1BA, LAMP2, EPB42, CD48, VWF, PRDX1, PLTP, LIPC, UBXN6, TAOK3, KCNN3, ADH1B, RAB10, CIB1, TRIB3, PRPS2, ACSL4, PDCD6, ANXA11, APOF, A1BG, HGS, IPO5, SLC25A6, STX12, ERMAP, EPN3, RAB1A, CRLF3, CYP21A2, PZP, MYCT1, STAM, STX6, ANXA2, CAMP, SYNE2, DUS3L, DSC1, CD5L, CD82, SLC44A2, STX8, BLMH, PGM2, GNAI2, LCP2, NAV2, APOC4, RHOG, CLIC2, RPN1, FLOT2, RAB4B, COPS8, PCCA, NMD3, NFKB1, RAN, FLOT1, OGA, PPIA, TFG, LCN2, FN1, FHL1, HRG, APEH, CDSN, DSG4, CDR2L, LPA, ARRB1, ICAM3, CD81, LAMP1, PTPRA, KLKB1, CPN2, RGS10, VPS35, CDC42BPB, ECM1, DNM2, MTMR1, HSPA8, CDC42, FAM234A, OLFM4, STS, LCK, TTYH3, RIBC2, LBP, BCAM, NME2, NCK2, RAB21, GRB2, MFGE8, STIP1, FCN3, DCTD, RHOC, DPP4, RAP2B, UBE2K, MASP1, PSME2, GP5, VPS28, DIP2B, XPO7, ACOX1, LSP1, CHMP5, PSME1, ALK, FCN2, EPHB4

Column: pntd.0008586.s003.xlsx-active-Unnamed_5
Caption: on Top3 method [42] and the abundance values in each fractions are reported in **S2 Table**  Proteins identified active-inactive-controls processing.The file contains three sheets, respectively named “active”, “inactive”, “controls”, in which all the identified proteins in each sample pool are listed and the relative processing to define the selected datasets for each sample are reported. In the fourth sheet the table used for the final cluster is reported.(XLSX)  Click here for additional data file
Genes (296): HRG, CAPN1, ICAM2, EPB41L3, XPNPEP2, C16orf54, SRC, PGK1, SERPINA7, S100A9, CETP, MFGE8, ACTB, SLC44A2, TPM4, IDH2, GNAI2, CD14, STX11, VDAC1, PHB2, SERPINF1, ITGB1, PON1, APOA1, INF2, LDHA, FBLN1, FERMT3, MYO1G, MGLL, STEAP3, PLG, TUBA4A, HPX, PTPRC, CCT7, TUBAL3, TNC, NIBAN2, ACLY, ENPEP, DNM2, EPB41, LIMS1, GNB2, GANAB, APOL1, FN1, CASP14, ALDOA, LRG1, RSU1, IDH3A, ILK, PNP, SPN, GC, UBC, ATP1A1, VCP, PLS3, LRRC59, BAIAP2, EPB42, ENO1, VCL, APOE, PGLYRP2, ANK1, PFKL, ARPC2, FOLH1, TWF2, SLC1A5, ITIH2, PKM, DSP, MMRN1, CD9, ANXA11, GDI2, GPRC5C, LRPPRC, CPN1, STK24, CNP, AGT, ANGPTL6, CAPZA2, SLC4A1, CAB39, RPN1, DNM1L, GYPA, VNN1, TLN1, GNAQ, CD82, ZNF200, VDAC2, ANO6, PLEK, TKT, LY6G6F, CYFIP1, PECAM1, ACTC1, CLTC, GSN, ETFA, PAICS, FLOT2, ATP1B3, ANXA4, YWHAZ, LGALS3BP, ACTN1, STOM, TMOD1, HLA-DRB1, ITGB3, PRKACB, ALAD, HSPA8, MAPRE2, CYB5R3, VTN, STX7, GAPDH, CPN2, SERPINC1, LDHB, STXBP2, SLC3A2, CD226, LYN, GP1BA, GPI, HSP90B1, THBS1, ANXA3, EHD1, A2M, HLA-B, SLC2A1, LCP1, TUBB, PRPS2, SERPINF2, PHB1, ADAM10, APOA4, RPLP0, CANX, GSTO1, SVEP1, CLU, HLA-DRA, SHBG, TTR, PLXNB2, MAPRE1, CAP1, ICAM1, VIM, MBL2, CCT5, GNA13, TUBB1, KPNB1, ITIH1, TFRC, CA2, CAPZB, GP5, HNRNPA1L2, SERPIND1, PZP, ITGAL, TBXAS1, ITGAM, FCN2, SERPINB6, F11R, VWF, HSP90AB1, RDX, ITGAV, FLNA, CCT8, ANXA5, EZR, ACE, F2, SPTA1, ANXA7, PIGR, TF, STOML2, ACTBL2, DMTN, CD34, CD36, FLOT1, PARVB, RASGRP2, A1BG, PDCD6IP, STXBP3, HLA-A, TGFB1, CCT6A, MDH2, IGFALS, HPR, NBEAL2, APOB, LBP, CD5L, ADD1, NT5E, CAPZA1, RP2, CCT4, CCT2, DPP4, GNAI3, SPTB, FCN3, GP1BB, ACTR1A, PRKAR1A, CAT, CORO1C, IQGAP1, ECE1, MESP2, COPA, ITGA6, PROS1, CP, UBA1, MSN, MYH9, TUBB4B, RRAS, ANPEP, SERPING1, BSG, MME, AP2B1, EPS8, RASA3, GNAZ, SLC25A6, LUM, ITGA2B, FASN, GPLD1, GNAS, NAPA, ATP5F1A, MYCT1, APOA5, ITIH4, DDOST, PDIA6, DIAPH1, SELENOP, HP, ACTR3, CLIC1, CAND1, ITGA2, TSPAN33, HSPA1B, ANXA6, PTPRJ, SERPINA4, APOH, TUBA1A, HSPD1, UQCRC2, JUP, ATP5F1C, ATP5F1B, TSPAN9, SLC25A5, SERPINB1, CA1, AMBP, CAVIN2, DNASE1L1, MPP1, PRKACA

Column: pntd.0008586.s006.xlsx-Fraction6_CLUSTER-Entry
Caption: Fig 5B and **S5 Table**  Fraction 6.All information relative to the fraction most enriched in exosomes are reported. In the first sheet the resulting final clusters are reported, in the second sheet the protein contribution values to the PCA shown in Fig 5, and in the third sheet the protein-protein interaction enriched terms.(XLSX)  Click here for additional data file
Genes (212): PECAM1, UBA1, ANO6, ICAM2, ANXA2, LCN2, AHSG, CAND1, KPNB1, ACTN3, CD14, MUC13, PRPS2, RIBC2, TKT, KNG1, CETP, CCL4, STX11, APOE, LBP, F11R, CLIC1, CAPZB, VDAC2, HBD, ORM1, STX7, STK24, AZGP1, FBLN1, GNAI2, FCN3, DCTD, RP2, FN1, KCNN3, ANXA4, STOM, SELENOP, INF2, ANK1, CD36, RRAS, GNAZ, ICAM1, ALDOA, CAB39, SLC26A3, APOA5, LUM, DSG1, FOLH1, TMOD1, APOA4, GNA13, TTYH3, AQP1, GP5, NCKAP1, GNAI3, GP1BA, SERPINF1, PZP, ITIH4, RAB7A, CAP1, PTPRC, ACTC1, CD82, LPA, CLRN3, MRS2, EPB42, TGFB1, MASP1, RAB35, CNDP1, MFGE8, ITIH2, TFRC, ACTB, CD9, COPA, ECE1, DNM1L, PLTP, SAA1, MASP2, ACTN1, PARVB, PTPRJ, ADD1, FLOT1, GREM1, PTPRB, CD226, TLN1, NSF, ANXA11, LDHB, VNN1, FLOT2, APOC4, ANXA1, RAP2B, CASP8, ERVMER34-1, SLC44A2, APOH, RAB10, MYH9, RASA3, MYCT1, MACF1, THRB, C4BPA, BCAM, MGLL, ACE, PGK1, APOL1, A1BG, PRDX6, ADH1B, TWF2, LDHA, PRSS3, XPNPEP1, LIMS1, CYP21A2, BCO2, VWF, RSU1, ANXA6, PDIA6, FLNA, PLEK, APOF, GSTO1, ITIH3, AP2B1, CCT6A, BLMH, SPTA1, PON1, TPM4, PRG4, RAB14, CDC42, ILK, PIGR, PRDX2, HRG, RAB8A, ANXA5, CPN2, AMBP, RHCE, ARF3, SHBG, TCF20, GNAQ, CD34, SRRM4, ANXA3, DMD, VDAC1, DDOST, UBC, ARPC2, APOB, GCFC2, DPP4, EHD1, CNN1, RPN1, EEF1A1, IDH3A, SRC, GANAB, LRP1, BLVRB, GP1BB, PIP, FERMT3, LYN, ITIH1, PROS1, ACLY, PDE1B, DNM2, OR8U9, PHB2, RAC2, CD44, FCN2, MYO1G, TBXAS1, ANXA7, MFN2, PHB1, SVEP1, SPP2, APOA1, SLC25A6, CD5L, PPIA, EPS8, SERPINF2, DCD, MMRN1

Column: pntd.0008586.s006.xlsx-Fraction6_CLUSTER-Unnamed_5
Genes (34): CD14, CD44, ICAM2, ITGA2B, GP5, CD82, ENPEP, CD34, ITGB1, BCAM, ITGA6, TFRC, ATP1B3, PECAM1, LRP1, CD9, MME, CD36, DPP4, SLC4A1, PTPRC, F11R, CD226, NT5E, GYPA, ICAM1, ITGAV, RHCE, ANPEP, BSG, PTPRJ, ACE, ITGB3, ADAM10

Column: pntd.0008586.s006.xlsx-Fraction6_CLUSTER-Gene
Genes (389): MFN2, DNM2, F11R, PLEK, RAB10, CCT2, AP2B1, DNASE1L1, IDH3A, ATP5F1C, PZP, PARVB, GAPDH, SERPINA5, RPLP0, HSPA8, CYB5R3, VCL, STEAP3, GPLD1, ITGAL, LGALS3BP, ANK1, YWHAZ, VIM, CAPN1, EPS8, NT5E, PDCD6IP, LIMS1, ADD1, CA1, SLC2A1, NSF, HSP90AB1, VWF, FLOT1, VNN1, PTPRJ, DSG1, EPB41L3, GANAB, CFL1, SPTA1, CPN1, PROS1, CASP8, HLA-A, SLC4A1, HPR, ALDOA, GNAI3, CCT4, ACLY, CD36, GP1BB, GK3, GCFC2, ECE1, ENO1, ICAM1, PDIA6, RDX, BCAM, ACTN1, LDHB, PSMA2, PIP, RRAS, ADH1B, PAICS, VDAC2, MYCT1, JUP, PDE1B, ORM2, SRC, NAPA, CAPZA1, CD82, TF, SLC3A2, CD226, CAP1, TSPAN33, RIBC2, CAMK2B, ILK, PLXNB2, RAB14, LTA4H, TCF20, RAB8A, MDH2, PRDX6, PPIA, INF2, GNA13, PRKAR1A, CD5L, CD14, CD9, RAP2B, SHBG, ERICH6B, STX11, RNF212B, ITGAM, CAT, RAB35, GDI2, PRDX2, AFDN, S100A9, LBP, ITIH3, MME, BSG, TFRC, TUBB, NIBAN2, TUBA4A, ADAM10, NOTCH4, SVEP1, DCTD, SERPING1, MASP2, ANXA5, LCN2, HSP90B1, CNP, PRSS3, ITGB3, CNN1, ACTR3, FLG2, ORM1, VTN, APOL1, ACTB, TGFB1, PLG, C4BPA, PIGR, ACTBL2, SERPINB1, APOA5, CD44, SAA1, B2M, CRTAC1, TMOD1, ITGAV, COLEC10, GNB1, PGK1, SERPINA7, ANGPTL6, GNAI2, VDAC1, MGLL, GC, ALAD, RASA3, APOF, PF4, CCT5, GNB2, CASP14, ITGA2, SPP2, FCN2, ACTR1A, HFE, MYO1G, RAB7A, LDHA, FERMT3, PRG4, GNAZ, HSPA1B, ATP5F1A, CAB39, PTPRC, MUC13, CCT6A, CYFIP1, SNAP23, TTYH3, CPN2, PHB1, ANXA3, MYL12A, BLMH, XPNPEP2, RHCE, TLN1, MAPRE1, TTR, GNAQ, HSPD1, GYPA, DSP, ARF3, AQP1, SLC7A1, LTF, TUBB4B, RAC2, DMTN, ATP1A1, RP2, IQGAP1, TSPAN9, HLA-DRB1, YWHAE, MSN, ICAM2, FN1, PLS3, CAPZB, DDOST, CETP, STOML2, UBE2L3, EPB42, DNM1L, CLTC, HP, PECAM1, SLC25A6, YWHAQ, SPTB, SERPINF2, HBD, APOH, ITGA6, MPP1, LYN, KCNN3, PRPS2, BLVRB, GPRC5C, LY6G6F, DMD, PON1, HPX, ENPEP, ARHGAP11B, SERPINC1, CAND1, ANXA2, CLRN3, STK24, SRRM4, ATP6V0D1, PNP, HNRNPA1L2, LPA, CD34, ITIH2, DPP4, AMBP, DIAPH1, ACTN3, AGT, TNC, IDH2, UBA1, TBXAS1, PLTP, SERPIND1, ANXA4, ITIH1, MYH9, GP1BA, GPI, F2, AHSG, STOM, EHD1, BCO2, SLC1A5, CCT7, VCP, CCT8, PRKACA, AFM, A1BG, THBS1, ATP5F1B, PRSS1, RASGRP2, ANXA11, HLA-B, ITGB1, FLNA, ANPEP, FLOT2, GSN, CLIC1, SERPINB6, C16orf54, TPM4, CA2, HLA-DRA, APOA1, PRKACB, STXBP3, SERPINA6, ITGA2B, APOA4, FOLH1, MASP1, HRG, CAVIN2, LRRC59, EPB41, CLU, MAPRE2, TUBA1A, SLC44A2, PHB2, SERPINA4, CALML5, CNDP1, LUM, MMRN1, LRG1, TUBAL3, SLC25A5, EEF1A1, MFGE8, CAPZA2, BAIAP2, TKT, CANX, ACE, LRP1, RPN1, ATP1B3, FCN3, FBLN1, SERPINF1, ARPC2, CORO1C, UBC, CDC42, APCS, APOB, LCP1, ANXA6, APOE, ANXA1, KNG1, SELENOP, RAB27B, ANXA7, STX7, COPA, CP, ITGA4, KPNB1, PKM, APOC4, GSTO1, IGFALS, ITIH4, GP5, TWF2, GNAS, ANO6, OR8U9, TUBB1, A2M, PFN1, EZR, MACF1, SDCBP, STXBP2, TAGLN2, BEX5, PGLYRP2, RSU1, LYZ, DCD, ACTC1, PTPRB

Column: pntd.0008586.s006.xlsx-Fraction_6-datasetsPCA_Fig_5-Gene
Genes (343): LRRC59, ACTR3, CDC42, APOA5, CCT4, COLEC10, CLTC, XPNPEP1, RAC2, GNA13, MFN2, PRDX6, PRKACA, ACE, LRP1, CCT7, GYPA, CD5L, CAB39, CYFIP1, BCAM, RAB8A, GNAI2, PRDX2, ACTB, SERPINB1, LCN2, BCO2, GP5, ANXA5, ALDOA, THRB, LY6G6F, IGFALS, TUBB4B, ORM2, ITGAM, MGLL, CD226, HBD, RDX, C4BPA, CANX, TUBA1A, ILK, SRC, AZGP1, PDE1B, NSF, CD34, DCD, SLC25A6, CORO1C, TSPAN9, NIBAN2, ATP5F1C, LIMS1, LRG1, STX11, ECE1, BEX5, CNP, SDCBP, VNN1, ITIH2, STXBP3, RPN1, CD82, ANK1, ATP5F1B, SPTA1, YWHAZ, GCFC2, MUC13, ATP1A1, RAB7A, MASP1, LDHA, DPP4, TKT, GANAB, CA2, PLXNB2, FCN3, MFGE8, RASA3, GNAI3, ITIH3, DNM2, NT5E, TLN1, PGK1, RAB10, ACTN3, AQP1, ITGA4, SERPINF1, ANXA7, PSMA2, CASP14, VDAC1, AFM, PROS1, KCNN3, ATP1B3, RRAS, ACTN1, SNAP23, CAPZA1, HSP90B1, CCT8, HLA-B, ORM1, CAPZA2, BAIAP2, SLC2A1, SERPINB6, IDH3A, ITGAL, CD9, AGT, ENO1, MASP2, SERPIND1, CCT6A, BLMH, ITIH1, FLOT1, TWF2, APOE, RASGRP2, HSPA1B, PRG4, PARVB, CYB5R3, PRKAR1A, RAB35, CAP1, FCN2, SPP2, RPLP0, EZR, HLA-DRA, ITIH4, ANPEP, HPX, RAB27B, DNASE1L1, CCT2, PIGR, HLA-A, COPA, A1BG, APOL1, ALAD, ITGA2, GP1BA, ENPEP, ANXA6, DCTD, RHCE, TBXAS1, GNB2, ANO6, ICAM2, GREM1, CAND1, HRG, PECAM1, ACTR1A, TMOD1, CD44, RAP2B, MYL12A, CFL1, FOLH1, RAB14, AHSG, NAPA, GNB1, HP, SAA1, CD14, VDAC2, PTPRB, STX7, CNN1, ADD1, PLEK, EHD1, GGTLC2, EPB41L3, SERPINF2, CETP, PON1, DMD, ACTC1, APOF, GDI2, STOM, GP1BB, ANXA3, GNAS, CAPZB, CD36, EEF1A1, F11R, APOH, SLC4A1, HSPA8, ADH1B, PRPS2, PIP, APOC4, PTPRJ, LPA, ITGAV, STEAP3, ACTBL2, LYN, ANGPTL6, CP, MESP2, PAICS, PTPRC, DNM1L, TFRC, GNAZ, APOA1, PNP, PDIA6, CLIC1, FERMT3, DIAPH1, A2M, ANXA11, UBC, STK24, TNC, ADAM10, CAPN1, GPRC5C, MYCT1, PRKACB, SELENOP, DSP, XPNPEP2, SLC25A5, UBE2L3, EPB41, ARF3, PPIA, DDOST, BSG, KNG1, CA1, CAVIN2, LUM, TPM4, EPB42, ARPC2, OR8U9, BLVRB, B2M, CPN2, ITGA6, HLA-DRB1, HPR, INF2, GSTO1, SLC3A2, GSN, MAPRE2, DMTN, SLC7A1, FN1, MYO1G, SHBG, CPN1, MYH9, ATP6V0D1, PRSS3, ATP5F1A, CLRN3, MDH2, PHB2, ACLY, TSPAN33, CAT, ANXA2, MAPRE1, MACF1, HSPD1, ICAM1, PHB1, TTYH3, CCT5, PKM, KPNB1, RSU1, TUBAL3, CNDP1, VWF, TGFB1, AP2B1, IDH2, NOTCH4, PZP, C16orf54, ZNF200, LDHB, SLC1A5, CLU, GNAQ, SLC44A2, GAPDH, SVEP1, PLS3, EPS8, LTF, FLOT2, UBA1, FLNA, RIBC2, CASP8, RP2, APOB, SRRM4, HSP90AB1, MPP1, ANXA1, APOA4, MMRN1, PLTP, ANXA4, DSG1, TUBB, LBP, FBLN1, TCF20, SERPINC1, GPI, AMBP
